Paper: PMC9926718
Source: Rummagene, which extracts columns of genes from supplementary tables. Genes are given as human symbols even where the study used another organism, and not in the table's order.

Column: 12863_2023_Article_1112.nxml--mRNA
Caption: protein genes were comprehensively predicted. It was finally found that 147 miRNAs and the **2**  The miRNAs targeting top10 genes in PPI networkRAC1BCAR1RDXNCKAP1EPS8CDC42BPALIMK1ELMO2GNAI1OCRL
Genes (10): BCAR1, CDC42BPA, ELMO2, EPS8, GNAI1, LIMK1, NCKAP1, OCRL, RAC1, RDX
